Paper: PMC9450966
Source: Rummagene, which extracts columns of genes from supplementary tables. Genes are given as human symbols even where the study used another organism, and not in the table's order.

Column: KAUP_A_2005415_SM6527.docx-1-Gene_Symbol
Caption: Supplemental Material  Click here for additional data file
Genes (21): ABL2 ATG4A ATG5 BECN1 BNIP1 CLN3 EI24 MTDH PIK3C3 PINK1 PRKAA1 RB1CC1 SIRT1 SQSTM1 SUPT20H TM9SF1 TRIM13 VMP1 WAC WDR45 WIPI1

Column: KAUP_A_2005415_SM6527.docx-3-Gene
Caption: Supplemental Material  Click here for additional data file
Genes (25): ATG5 BECN1 CYP19A1 FOXO1 FSHR GATA4 GATA6 HSD3B1 IGF1R INHBA LHCGR PIK3C3 PRKAA1 RB1CC1 SF1 SIRT1 SP1 SQSTM1 STAR TRIM13 VMP1 WAC WDR45 WIPI1 WT1
